Paper: PMC13506288
Gene lists read by software from the paper's tables and supplementary files (Rummagene). Names were converted to human gene symbols, whatever the organism studied; row order is not kept.

Column: v1.xml-Table_2-Given_name
Genes (9): H1-1 H1-10 H1-2 H1-3 H1-4 H1-5 H1-6 H1-7 H1-8
